Paper: PMC3410884 (part 1 of 2)
Source: Rummagene, which extracts columns of genes from supplementary tables. Genes are given as human symbols even where the study used another organism, and not in the table's order.

Column: ppat.1002861.s003.xls-Splicing-merged-gene_assignment
Caption: List of alternative splicing events found in all comparisons.(XLS)  Click here for additional data file
Genes (329): ABCA1, ABCA7, ABCG4, ABLIM1, ABTB1, ABTB2, ACE, ACSL6, ACTN1, ACTR6, ACYP2, ADAMTS17, ADCY1, ADGRG6, ADGRL1, ADM2, ADO, ADSL, AFF2, AP1S3, APOBEC3A, APP, ARHGAP9, ARHGEF11, ARK2N, ASMT, ATG9B, ATXN3, AURKB, BASP1, BBC3, BCL2, BCL2L13, BLOC1S5, BRCA1, BSDC1, C12orf42, C1GALT1C1, CA11, CACNA1D, CACNA1I, CACNA1S, CATSPERG, CBX4, CCDC126, CCDC57, CCDC6, CCDC7, CCL3, CCL4, CCR5, CD276, CD302, CD36, CDH1, CDH18, CDH5, CDKN1C, CELF2, CENPI, CFAP251, CFAP54, CHSY1, CHURC1, CNOT4, COL4A2, COL6A3, COL9A2, COXFA4L3, CREM, CRTC1, CSNK1G1, CTTNBP2NL, CUX1, CWF19L1, CXorf38, CYP7B1, DBP, DCAF11, DDX24, DEPDC5, DGKA, DHRS2, DLC1, DLG4, DMD, DNAI4, DNAJA1, DPEP3, DRAM1, DRC9, DYRK2, EFCAB13, ELF4, ENGASE, ENPP1, EPHB4, ERO1A, ESYT2, ETS1, EVI5, EWSR1, FANCI, FBLN5, FCRL3, FEZ1, FGFBP3, FILIP1L, FOXM1, FOXP1, FUBP1, FXYD5, GDPD3, GGA2, GIPR, GLE1, GLUL, GNAO1, GOLIM4, GPATCH1, GPR61, GSTZ1, HBE1, HELZ2, HEXD, HHLA2, HLA-F, HLF, HNRNPA0, HNRNPDL, HNRNPU, HSD3B2, HYPK, IDO1, IER5, IL16, IL3RA, IL4I1, ILKAP, IRAG2, IRS2, ITGA2B, ITGB1, ITGB3, ITM2B, ITPR1, JTB, KCNH4, KCNK1, KCNQ1, KDM5C, KIFC2, KLF2, KLHL8, KMT2A, KRT73, LAMP2, LATS2, LEF1, LIN54, LOXHD1, LSM5, MAP2K5, MAP2K6, MAX, MBD5, MBNL1, MIB1, MICAL2, MOB3B, MPHOSPH9, MRC2, MRPL3, MTSS2, MX1, MXI1, MYO15B, NBEA, NCOA7, NDFIP1, NDUFC2, NEXN, NFAT5, NFATC1, NFKBIZ, NHS, NIPA2, NKTR, NLRC3, NRCAM, NT5E, NUAK2, NUDT11, NUMB, OSBPL10, OTOS, OXNAD1, PALM2AKAP2, PANK2, PBXIP1, PDCD6, PDCD6IP, PDE4D, PDE4DIP, PEF1, PLAT, PLCH2, PLD1, PLK2, POMT1, PPIL3, PPP1R35, PPP2R3C, PREPL, PRH1, PRKAG2, PSMA1, PSMA2, PTBP3, PTK2, PTPRC, PTPRO, QPCT, RAB24, RABGAP1L, RBM17, RCOR1, REEP5, RERE, RGS3, RGS6, RIC3, RILP, RNF145, RNF7, ROBO1, ROBO3, RPP30, RPS23, RPS6KB2, RREB1, RTKN2, RTN4, RUNX1, SACK1D, SAMD8, SDK2, SELENOM, SELENOP, SHC4, SIGIRR, SIRT5, SLC12A1, SLC12A6, SLC14A2, SLC22A17, SLC2A8, SLC35H1, SLC47A1, SLC6A8, SLC7A6, SPRED1, SSBP2, STAB2, STARD10, STAT4, STK4, SYNE1, SYNM, TBC1D10A, TBC1D4, TDRD3, TENM1, TET1, TGIF2, THADA, TLE5, TMC4, TMCC3, TMEM107, TMIGD2, TNFRSF10D, TNFSF9, TNNT3, TP63, TPM1, TPR, TPT1, TRAF1, TRIM58, TSC22D3, TSPAN32, TSPOAP1, TTYH3, TUBG2, TUBGCP2, UBA1, UBAC2, UBE2A, UBE2J1, UBE2N, UBXN7, ULBP2, UNKL, UXS1, VAPA, VCPIP1, VIPR1, VIRMA, VKORC1, VN1R1, WAC, WDR33, WDR37, WIPF1, WRNIP1, WTAP, XCL1, XCL2, ZBTB4, ZMIZ1, ZNF140, ZNF207, ZNF226, ZNF287, ZNF44, ZNF652, ZNF783, ZSCAN18

Column: ppat.1002861.s003.xls-Infected_vs_Mock_24h-gene_assignment
Caption: List of alternative splicing events found in all comparisons.(XLS)  Click here for additional data file
Genes (99): ABCG4, ABLIM1, ABTB1, ABTB2, ACE, ACSL6, ACYP2, ADCY1, ADSL, APP, ARHGAP9, ARK2N, ATG9B, ATXN3, C1GALT1C1, CACNA1I, CACNA1S, CATSPERG, CCDC57, CCDC7, CD276, CD302, CDH5, CELF2, DBP, DMD, DNAI4, DNAJA1, DPEP3, DRC9, ENPP1, ESYT2, EVI5, FBLN5, GPR61, HLA-F, HNRNPDL, HNRNPU, HSD3B2, IDO1, IL16, IL3RA, IL4I1, ILKAP, ITM2B, ITPR1, KCNK1, KLF2, KLHL8, KRT73, LEF1, LSM5, MAP2K5, MXI1, MYO15B, NFKBIZ, NRCAM, NT5E, NUAK2, OTOS, OXNAD1, PDCD6IP, PDE4DIP, PEF1, PLAT, POMT1, PRH1, PTPRC, RABGAP1L, REEP5, RERE, RNF7, ROBO1, RPP30, RPS23, RUNX1, SDK2, SPRED1, SSBP2, STAB2, TENM1, TET1, TMEM107, TMIGD2, TPM1, TRAF1, TSPAN32, TSPOAP1, UBAC2, UBE2A, UBE2N, UBXN7, UNKL, VAPA, WAC, WIPF1, WRNIP1, ZMIZ1, ZNF226

Column: ppat.1002861.s003.xls-Infected_vs_Mock_48h-gene_assignment
Caption: List of alternative splicing events found in all comparisons.(XLS)  Click here for additional data file
Genes (40): ABCG4, ABLIM1, ADCY1, APP, CACNA1I, CACNA1S, CDH5, CFAP54, CHSY1, COL4A2, CREM, DHRS2, DMD, DRAM1, EVI5, FCRL3, HSD3B2, IL4I1, MAP2K5, MBD5, MYO15B, NFKBIZ, OTOS, PALM2AKAP2, PDE4D, PDE4DIP, PLAT, PLD1, PLK2, RCOR1, RERE, RREB1, RUNX1, SPRED1, TET1, THADA, TRAF1, TSPOAP1, ZMIZ1, ZNF287

Column: ppat.1002861.s003.xls-Infected_vs_Mock_72h-gene_assignment
Caption: List of alternative splicing events found in all comparisons.(XLS)  Click here for additional data file
Genes (52): ABCG4, ABTB2, ACE, APP, BBC3, BCL2L13, CACNA1I, CACNA1S, CDH1, CDH5, CFAP54, CNOT4, COXFA4L3, DHRS2, DMD, EVI5, FEZ1, GLUL, GPR61, IL16, IL3RA, IL4I1, KIFC2, LOXHD1, MAP2K5, MOB3B, MTSS2, NFKBIZ, PDE4D, PDE4DIP, PLAT, PRH1, PTPRC, QPCT, RCOR1, RILP, RUNX1, SHC4, SLC47A1, SLC6A8, SPRED1, STARD10, STAT4, TENM1, TET1, TNFRSF10D, TNFSF9, TRAF1, ULBP2, XCL1, XCL2, ZMIZ1

Column: ppat.1002861.s003.xls-Infected_vs_Mock_all-gene_assignment
Caption: List of alternative splicing events found in all comparisons.(XLS)  Click here for additional data file
Genes (62): ABCG4, ABTB2, ACSL6, ADCY1, APP, ARHGAP9, CACNA1I, CACNA1S, CCDC57, CCDC7, CD276, CD302, CDH5, CNOT4, COL9A2, COXFA4L3, DBP, DHRS2, DMD, DNAI4, DRC9, EVI5, FCRL3, HSD3B2, IDO1, IER5, IL16, IL3RA, IL4I1, KIFC2, LEF1, MAP2K5, MYO15B, NFKBIZ, NRCAM, OTOS, PDCD6IP, PDE4DIP, PLAT, POMT1, PRH1, PTPRC, QPCT, RCOR1, RERE, RREB1, RUNX1, SDK2, SHC4, SLC14A2, SLC47A1, SPRED1, STAB2, TBC1D10A, TENM1, TET1, TNFSF9, TRAF1, TSPOAP1, XCL1, XCL2, ZMIZ1

Column: ppat.1002861.s003.xls-Infected_vs_bystander_24h-gene_assignment
Caption: List of alternative splicing events found in all comparisons.(XLS)  Click here for additional data file
Genes (228): ABCA7, ABTB1, ABTB2, ACE, ACSL6, ACTN1, ACTR6, ADAMTS17, ADCY1, ADGRL1, ADM2, ADO, ADSL, AFF2, AP1S3, APOBEC3A, APP, ARHGAP9, ARHGEF11, ARK2N, ASMT, ATG9B, ATXN3, AURKB, BASP1, BCL2, BCL2L13, BLOC1S5, BSDC1, C12orf42, CA11, CACNA1D, CACNA1I, CACNA1S, CATSPERG, CBX4, CCDC126, CCDC57, CCDC6, CCDC7, CCL3, CCL4, CD276, CD302, CDH5, CDKN1C, CELF2, CHURC1, COL9A2, COXFA4L3, CRTC1, CSNK1G1, CUX1, CWF19L1, CXorf38, CYP7B1, DBP, DCAF11, DDX24, DEPDC5, DGKA, DHRS2, DLC1, DLG4, DMD, DNAI4, DPEP3, DRC9, DYRK2, EFCAB13, ELF4, ENGASE, ENPP1, ERO1A, ETS1, EVI5, EWSR1, FBLN5, FGFBP3, FOXM1, FOXP1, FUBP1, GDPD3, GGA2, GLE1, GNAO1, GPATCH1, GPR61, GSTZ1, HEXD, HLA-F, HNRNPA0, HNRNPDL, HNRNPU, HSD3B2, HYPK, IDO1, IL16, IL3RA, IL4I1, IRAG2, IRS2, ITGB1, ITM2B, ITPR1, JTB, KCNH4, KCNQ1, KDM5C, KLF2, KLHL8, KMT2A, KRT73, LAMP2, MAP2K5, MAP2K6, MAX, MBNL1, MIB1, MPHOSPH9, MRPL3, MX1, MXI1, MYO15B, NBEA, NDUFC2, NFAT5, NFATC1, NFKBIZ, NIPA2, NKTR, NLRC3, NRCAM, NUDT11, NUMB, OTOS, OXNAD1, PANK2, PBXIP1, PDCD6IP, PDE4DIP, PEF1, PLCH2, POMT1, PPIL3, PPP1R35, PPP2R3C, PREPL, PRH1, PRKAG2, PSMA1, PSMA2, PTBP3, PTK2, PTPRO, RAB24, RBM17, RCOR1, REEP5, RERE, RGS6, RIC3, RNF145, ROBO1, ROBO3, RPP30, RPS23, RPS6KB2, RREB1, RTKN2, RTN4, RUNX1, SAMD8, SDK2, SELENOM, SELENOP, SIGIRR, SIRT5, SLC12A6, SLC22A17, SLC35H1, SPRED1, SSBP2, STK4, SYNE1, SYNM, TBC1D4, TDRD3, TET1, TGIF2, TLE5, TMEM107, TMIGD2, TNNT3, TPM1, TPT1, TRAF1, TSC22D3, TSPAN32, TSPOAP1, TUBG2, TUBGCP2, UBA1, UBAC2, UBE2A, UBE2J1, UBE2N, UBXN7, UNKL, UXS1, VAPA, VCPIP1, VIPR1, VIRMA, VKORC1, WAC, WDR33, WDR37, WIPF1, WRNIP1, ZBTB4, ZMIZ1, ZNF140, ZNF207, ZNF287, ZNF44, ZNF652, ZSCAN18

Column: ppat.1002861.s003.xls-Infected_vs_bystander_48h-gene_assignment
Caption: List of alternative splicing events found in all comparisons.(XLS)  Click here for additional data file
Genes (77): ABCA1, ACSL6, ADCY1, ADGRG6, APOBEC3A, APP, CACNA1D, CACNA1I, CACNA1S, CCDC7, CCL3, CCR5, CD276, CD302, CDH18, CDH5, CFAP251, CHSY1, COL6A3, COL9A2, CREM, DHRS2, DMD, DRC9, EVI5, FCRL3, FXYD5, GIPR, GOLIM4, HLF, HSD3B2, IL3RA, IL4I1, ITGB3, ITPR1, MAP2K5, MRC2, NBEA, NCOA7, NFKBIZ, NUAK2, OSBPL10, OTOS, PALM2AKAP2, PDCD6, PDCD6IP, PDE4D, PDE4DIP, PLAT, PLK2, POMT1, PPIL3, PTPRC, PTPRO, QPCT, RERE, RGS3, RGS6, RREB1, RTKN2, RUNX1, SACK1D, SHC4, SLC12A1, SLC12A6, SLC14A2, SLC2A8, SLC7A6, SPRED1, TBC1D10A, TET1, TRAF1, TSPOAP1, UBAC2, VN1R1, ZMIZ1, ZNF783

Column: ppat.1002861.s003.xls-Infected_vs_bystander_72h-gene_assignment
Caption: List of alternative splicing events found in all comparisons.(XLS)  Click here for additional data file
Genes (90): ABCA1, ABCG4, ABTB2, ADAMTS17, ADCY1, ADGRG6, APOBEC3A, APP, ATG9B, BCL2L13, BRCA1, CACNA1I, CACNA1S, CD276, CD302, CD36, CDH1, CDH5, CENPI, COL9A2, COXFA4L3, CREM, CTTNBP2NL, DBP, DHRS2, DMD, EPHB4, EVI5, FANCI, FCRL3, FILIP1L, GPR61, HBE1, HHLA2, HNRNPDL, IDO1, IER5, IL16, IL3RA, IL4I1, ITGA2B, ITGB3, KIFC2, LATS2, MAP2K5, MICAL2, MRC2, MYO15B, NFKBIZ, NHS, NLRC3, OTOS, PDCD6, PDCD6IP, PDE4D, PDE4DIP, PLAT, PLK2, POMT1, PPIL3, PRH1, PRKAG2, PTPRC, PTPRO, QPCT, RERE, RGS6, RILP, RREB1, RUNX1, SIRT5, SLC47A1, SLC6A8, SLC7A6, SPRED1, TBC1D10A, TENM1, TET1, TMCC3, TNFSF9, TPR, TRAF1, TRIM58, TSPOAP1, TTYH3, UBXN7, VIPR1, VN1R1, XCL2, ZMIZ1

Column: ppat.1002861.s003.xls-Infected_vs_bystander_all-gene_assignment
Caption: List of alternative splicing events found in all comparisons.(XLS)  Click here for additional data file
Genes (105): ABCA1, ABCG4, ABTB2, ACE, ACSL6, ADAMTS17, ADCY1, ADGRL1, APOBEC3A, APP, ARHGAP9, ASMT, ATG9B, CACNA1D, CACNA1I, CACNA1S, CATSPERG, CCDC57, CCDC7, CCL3, CD276, CD302, CDH5, CELF2, COL9A2, COXFA4L3, CREM, DBP, DGKA, DHRS2, DMD, DNAI4, DPEP3, DRC9, ENPP1, EVI5, FBLN5, FCRL3, FGFBP3, GPR61, HNRNPDL, HSD3B2, IDO1, IL3RA, IL4I1, ITGA2B, ITGB3, ITPR1, KLHL8, LEF1, LIN54, MAP2K5, MBNL1, MXI1, MYO15B, NDFIP1, NFKBIZ, NLRC3, NRCAM, NUAK2, OTOS, PDCD6, PDCD6IP, PDE4D, PDE4DIP, PLAT, PLK2, POMT1, PPIL3, PRH1, PTPRC, PTPRO, QPCT, RCOR1, RERE, RGS6, RNF145, RREB1, RTN4, RUNX1, SDK2, SHC4, SIRT5, SLC12A6, SPRED1, SSBP2, TBC1D10A, TET1, THADA, TMC4, TNFSF9, TP63, TRAF1, TSPOAP1, UBAC2, UBE2N, UBXN7, UXS1, VIPR1, VN1R1, WIPF1, XCL1, XCL2, ZMIZ1, ZSCAN18

Column: ppat.1002861.s001.xls-Overview-SYMBOL
Caption: List of genes differentially expressed in all comparisons.(XLS)  Click here for additional data file
Genes (724): ABCD2, ABCG2, ABRAXAS1, ABTB3, ACOT9, ACTA2, ADA2, ADAM19, ADAP1, ADCY3, ADD3, ADGRG1, ADGRG5, ADPRH, ADPRM, AEN, AFDN, AHI1, AIF1, AIM2, AK5, AKR1E2, AKTIP, ALG14, ALPK1, AMN1, AMY2B, AOAH, AP4S1, APBA2, APOBEC3H, APOD, APOL3, APOLD1, AQP3, AREG, ARHGAP10, ARHGAP12, ARHGAP18, ARHGAP32, ARHGEF12, ARID5A, ARRDC3, ATF3, ATL1, ATM, ATP10D, ATP1B3, ATP8A1, ATP8B4, AXIN2, B4GALT2, B4GALT5, BATF3, BBS2, BCAP29, BCAT1, BCL11B, BCL2A1, BCL2L1, BCL2L11, BCL6, BEX2, BHLHE40, BICD1, BIRC3, BIRC5, BMAL2, BRWD1, BTG1, BTG2, BTN3A1, BTN3A2, BTN3A3, C11orf24, C12orf76, C3AR1, C9orf72, CABLES1, CACHD1, CAMK1, CAVIN3, CCL1, CCL20, CCL22, CCL5, CCR1, CCR2, CD109, CD200, CD226, CD27, CD274, CD38, CD40LG, CD68, CD69, CD70, CD80, CD83, CD84, CD9, CDC14A, CDC25A, CDC25C, CDKN1A, CDYL2, CEACAM1, CENPA, CEP68, CFH, CHD2, CHD6, CHMP7, CHN2, CHRNA6, CIITA, CLC, CLDN1, CLDN12, CLEC2B, CLIC5, CLIC6, CLK4, CLYBL, CMBL, CMSS1, CNKSR2, CNOT6L, COQ10A, COX20, CRBN, CREBRF, CRIM1, CSF1, CSF2, CSRNP1, CTH, CTLA4, CTNNA1, CTSH, CTSL, CUBN, CUTC, CXCL10, CXCL11, CXCL8, CXCR3, CXCR6, CYP1B1, CYSLTR1, CYSTM1, DACT1, DCAF5, DCLRE1B, DCUN1D3, DDIAS, DDIT4, DENND11, DEPDC1, DHCR24, DIAPH3, DIPK1A, DNAH14, DNAJB5, DOCK11, DOCK3, DOCK5, DPEP2, DPYD, DSE, DTWD2, DUSP1, DUSP10, DUSP2, DUSP4, DUSP5, DUSP6, E2F7, EBI3, ECT2, EDA2R, EDAR, EDARADD, EEIG1, EGFL6, EGR1, EGR2, EGR3, ELAPOR2, ELL2, EMP1, ENTPD1, EPAS1, EPB41, EPC1, EPHA1, EPHA4, EPHX2, ERCC6L2, ERP27, ETFRF1, EXPH5, EZH1, F2R, F5, FAAH2, FAH, FAHD2A, FAM117B, FAM13A, FAM43A, FASLG, FDXR, FGFBP2, FGFR1, FHIT, FLT1, FOS, FOSB, FOSL1, FOSL2, FOXB1, FRAT1, FRY, FSCN1, FTH1, FURIN, FYB1, FZD6, G0S2, GADD45A, GADD45G, GALM, GALNT12, GBP3, GBP5, GBP6, GCC2, GCNT1, GCNT4, GGPS1, GIMAP1, GIMAP2, GIMAP4, GIMAP7, GINS4, GJB2, GJB6, GK, GLDC, GNA15, GNG4, GPA33, GPR155, GPR171, GPR19, GPR55, GPR84, GPRASP1, GRAMD1B, GRAP, GSDMB, GSDME, GSTA4, GZMA, GZMB, H3-3B, HAVCR1, HAVCR2, HBB, HBD, HBEGF, HBP1, HCAR1, HELB, HERC1, HERC5, HILPDA, HIVEP3, HLA-DMB, HLA-DPA1, HLA-DPB1, HLA-DQA2, HLA-DRA, HOMER2, HOOK1, HPDL, HRH2, HROB, HSPA2, HSPB1, ICAM1, IER3, IFI44L, IFIT2, IFIT3, IFNG, IFNL1, IFT38, IGBP1, IGF1R, IGFLR1, IGIP, IGK, IL10, IL12RB2, IL13, IL17A, IL17F, IL17RB, IL18R1, IL18RAP, IL1A, IL1R1, IL1R2, IL21, IL22, IL23R, IL2RA, IL3, IL4, IL4R, IL5, IL6ST, IL9, ILDR2, ING4, IQGAP3, IRF4, IRF5, IRF8, ISG20, ITFG2, ITGA1, ITGA2, ITGA6, ITM2C, JAM2, JAZF1, JCHAIN, JUN, KAT6B, KCNRG, KDM3A, KLF3, KLHDC1, KLHDC2, KLHL24, KLRB1, KMT5B, KPNA5, L3HYPDH, L3MBTL3, LACC1, LAG3, LAMP3, LDLRAP1, LEPROTL1, LGALS1, LGALSL, LGMN, LHFPL6, LIF, LIMA1, LINS1, LIPT1, LMNA, LMO7, LRATD2, LRP12, LTA, LUC7L3, LY9, MAL, MAOA, MAP3K7CL, MAP3K8, MARCHF8, MB21D2, MBTD1, MCOLN2, MCTP2, MDM2, METRNL, METTL25, MFSD2A, MGAT4A, MICAL2, MKRN1, MORC3, MPP7, MPZL2, MPZL3, MRTO4, MSC, MT1A, MTCL3, MTSS1, MVB12B, MX2, MYB, MYOF, N4BP2L1, N4BP2L2, NAA16, NABP2, NAMPT, NAP1L2, NAP1L3, NCALD, NCEH1, NCKAP1, NCS1, NECTIN3, NEDD9, NELL2, NETO2, NFE2L3, NFIL3, NIBAN1, NINJ1, NOG, NOL4L, NR1D2, NR3C2, NR4A1, NR4A2, NR4A3, NRIP1, NRN1, NT5DC2, NTRK2, NUDT4, OASL, ODC1, OR2L8, ORC1, OSBPL3, OSM, OTUB2, P2RX5, P2RY14, P4HA2, PAN2, PARP11, PCED1B, PCF11, PCMTD1, PCMTD2, PCSK5, PDCD1LG2, PDCD4, PDE3B, PDE4A, PDE7A, PDK1, PEA15, PECAM1, PERP, PFKFB3, PFN2, PHF1, PHLDA1, PHLDA3, PHLPP1, PIK3AP1, PIK3IP1, PLAAT4, PLAC8, PLAG1, PLAUR, PLCG2, PLCL1, PLEKHA1, PLEKHB1, PLOD1, PLXDC1, PMAIP1, POLD2, POLI, POLQ, POP1, POP7, PPARG, PPFIBP1, PPIL1, PRDM1, PRG2, PRG4, PRMT2, PROK2, PTGER4, PTGFRN, PTGS2, PTPN13, PTPN14, PXDC1, QTMAN, RAB11FIP1, RAB11FIP2, RAB27B, RAB30, RAB31, RAB38, RALGAPA2, RALGPS2, RASA3, RASA4, RASGEF1B, RASGRF2, RASGRP2, RASGRP4, RBKS, RBM47, RCAN2, RDH10, RDX, RESF1, RETREG1, RGS1, RGS16, RGS2, RGS9, RHEBL1, RHOC, RIMKLB, RIPOR2, RNASE2, RNASET2, RNF19A, RNF19B, RNPC3, RPL39L, RPSA2, RRAGB, RRM2B, RSAD2, RUNX2, SAMD12, SAMD3, SARAF, SATB1, SCML1, SCML4, SCPEP1, SDC4, SEC62, SECISBP2, SECTM1, SEMA4A, SEMA7A, SEPTIN11, SEPTIN3, SERINC5, SESN3, SETBP1, SGK3, SH2D2A, SH3YL1, SHISA2, SIRT7, SLAMF7, SLC18B1, SLC19A2, SLC25A37, SLC26A11, SLC26A4, SLC27A2, SLC29A1, SLC31A2, SLC37A3, SLC38A5, SLC39A14, SLC40A1, SLC41A2, SLC43A3, SLC75A1, SLC9A7, SMCHD1, SMDT1, SNRPN, SNX33, SNX9, SORL1, SPIRE1, SPON1, SPRED2, SPRY1, SQLE, SRM, SRSF5, ST6GALNAC2, ST8SIA1, ST8SIA4, STARD4, STN1, STRIP2, STX11, SULT1B1, SYNE2, SYNJ2BP, SYTL2, TAS2R3, TAS2R4, TAS2R5, TASOR, TBX21, TC2N, TCEA3, TCEANC, TCF7, TCP11L2, TENT5C, TESPA1, TFRC, THBS1, THNSL1, THRA, TIGAR, TIGD1, TIMP1, TJP2, TLCD1, TLCD3A, TLR1, TLR6, TMEM120A, TMEM140, TMEM200A, TMEM204, TMEM45B, TMEM63A, TMEM71, TMEM97, TMPRSS3, TNF, TNFAIP3, TNFRSF10B, TNFRSF11A, TNFRSF13C, TNFRSF18, TNFRSF4, TNFRSF8, TNFRSF9, TNFSF13B, TNFSF4, TP53I3, TP53INP1, TPRG1, TRAF4, TRIAP1, TRIB1, TRIB2, TRIM22, TRIP10, TRIP13, TRMT2B, TSHZ2, TSKU, TST, TTC12, TTC3, TTC39B, TTN, TUBG1, TXK, TXNIP, UBL3, UCK2, ULBP1, USP6NL, VARS1, VDR, VLDLR, VNN2, VSIG1, WARS1, WIPI1, XCL1, XRCC2, YPEL2, YPEL3, ZBED2, ZBED5, ZBTB14, ZBTB20, ZBTB32, ZC3H6, ZCCHC14, ZDHHC14, ZEB2, ZMAT1, ZMAT3, ZMYM2, ZMYM3, ZNF14, ZNF25, ZNF282, ZNF302, ZNF32, ZNF33A, ZNF347, ZNF383, ZNF493, ZNF529, ZNF548, ZNF550, ZNF555, ZNF565, ZNF566, ZNF577, ZNF585B, ZNF593, ZNF605, ZNF627, ZNF649, ZNF671, ZNF675, ZNF681, ZNF706, ZNF721, ZNF79, ZNF83

Column: ppat.1002861.s001.xls-Infected_vs_Mock_24h-SYMBOL
Caption: List of genes differentially expressed in all comparisons.(XLS)  Click here for additional data file
Genes (266): ABCG2, ABRAXAS1, ACTA2, ADA2, ADGRG5, ADPRH, AFDN, AIM2, AK5, ALG14, AMN1, AMY2B, AOAH, APBA2, APOLD1, ARHGAP10, ARHGAP12, ARHGEF12, ARRDC3, ATF3, ATP8B4, AXIN2, B4GALT5, BATF3, BBS2, CCL20, CD226, CD27, CD40LG, CD70, CD80, CD83, CDC25A, CDC25C, CDKN1A, CDYL2, CIITA, CLC, CLIC5, CMSS1, CNKSR2, COX20, CRBN, CRIM1, CSF2, CTLA4, CTNNA1, CTSL, CXCL10, CXCL8, CYP1B1, CYSTM1, DACT1, DDIT4, DNAJB5, DPEP2, DSE, DUSP10, DUSP4, DUSP5, DUSP6, EBI3, EDA2R, EEIG1, EGR1, EGR2, EGR3, ELL2, EPAS1, EPHA4, EPHX2, F2R, F5, FAM117B, FAM43A, FASLG, FLT1, FOS, FOSB, FOSL1, FOSL2, FSCN1, FURIN, FYB1, GBP6, GCNT1, GCNT4, GIMAP1, GIMAP4, GIMAP7, GJB2, GJB6, GK, GNG4, GPA33, GPR155, GPR55, GPRASP1, GRAMD1B, GSDMB, GSDME, GSTA4, GZMB, HAVCR2, HBEGF, HLA-DPA1, HLA-DRA, HOMER2, HPDL, ICAM1, IER3, IFNG, IFT38, IGF1R, IL10, IL12RB2, IL13, IL17A, IL17F, IL18RAP, IL1A, IL1R1, IL1R2, IL21, IL22, IL23R, IL4, IL5, IL6ST, IL9, ILDR2, IRF4, ITGA2, ITGA6, KLHDC1, KLHL24, LDLRAP1, LEPROTL1, LHFPL6, LIF, LIMA1, LINS1, LRP12, LTA, LY9, MAL, MAOA, MARCHF8, MCOLN2, MDM2, MICAL2, MKRN1, MPP7, MRTO4, MSC, MTCL3, MYOF, NAMPT, NCEH1, NCS1, NELL2, NETO2, NINJ1, NOG, NR1D2, NR4A2, NR4A3, NT5DC2, NTRK2, P4HA2, PCSK5, PDE3B, PDE4A, PDE7A, PDK1, PEA15, PECAM1, PERP, PHLDA1, PHLPP1, PIK3IP1, PLCL1, POP1, PPARG, PRDM1, PRMT2, PROK2, PTGER4, PTGS2, QTMAN, RAB27B, RALGPS2, RASA3, RASA4, RASGRP2, RBM47, RDH10, RDX, RESF1, RGS16, RIPOR2, RPL39L, RUNX2, SARAF, SCML4, SDC4, SEC62, SEPTIN11, SERINC5, SESN3, SETBP1, SH2D2A, SH3YL1, SLC19A2, SLC26A4, SLC27A2, SLC29A1, SLC31A2, SLC37A3, SLC38A5, SLC39A14, SLC40A1, SLC41A2, SNX9, SORL1, SRSF5, STRIP2, STX11, SYNE2, TAS2R3, TASOR, TCEANC, TCF7, TCP11L2, TJP2, TLCD1, TMEM45B, TMEM63A, TNF, TNFRSF11A, TNFRSF4, TNFRSF8, TNFRSF9, TNFSF4, TPRG1, TRIB1, TRIM22, TRIP10, TSHZ2, TSKU, TTC12, TUBG1, TXK, TXNIP, UCK2, VDR, VSIG1, WIPI1, ZBED2, ZBTB32, ZEB2, ZNF14, ZNF282, ZNF593, ZNF649, ZNF706
